Paper: PMC6611515
Source: Rummagene, which extracts columns of genes from supplementary tables. Genes are given as human symbols even where the study used another organism, and not in the table's order.

Column: oncotarget-10-4290-s002.xlsx-Significant_genes-gene
Caption: total of 526 statistically significant DEGs in ERG+ cells compared to ERG- LnTE3 cells (**Supplementary Data 1**)
Genes (512): ABHD16A, ABTB1, ACACA, ACKR3, ACSM3, ACTA2, ADAM9, AGPAT5, AGR2, AIF1L, AK4, AKAP1, ALCAM, ALDH1A3, ALDH1B1, ANKH, ANLN, ANXA1, APLN, APOBEC3B, APOD, APOL2, APOL3, ARHGDIB, ASF1B, ATAD2, ATOSB, ATP1B1, AURKA, AURKB, BBLN, BCAM, BCAR1, BCL10, BCL2L1, BCL6, BHLHA15, BHLHE40, BIRC5, BLOC1S6, BUB1, BUB1B, C12orf75, CA12, CACFD1, CADPS2, CBLN2, CBX2, CCDC34, CCDC92, CCL2, CCNA2, CCNB2, CCNE2, CD63, CDC20, CDC45, CDC6, CDC7, CDCA3, CDCA4, CDCA5, CDCA7, CDCA8, CDK1, CDK2, CDKN1A, CDKN3, CDT1, CDYL2, CEMIP2, CENPF, CENPH, CENPK, CENPM, CENPU, CEP55, CHAF1A, CHAF1B, CHEK1, CHEK2, CKS1B, CKS2, CLEC3B, CLGN, CLSTN3, CLU, CMBL, CMPK2, CRISP3, CRYL1, CSE1L, CTNNAL1, CTNND1, CTSO, CUX1, CYP39A1, DBI, DCK, DDAH2, DDIAS, DDX60, DEFB132, DEK, DEPDC1B, DHCR24, DHFR, DHRS7, DLGAP5, DNAJB4, DNMT1, DSCC1, DUSP1, DUSP4, DYNLT3, E2F1, EAF2, ECT2, EGFL7, ELK4, ELMO2, ELOVL6, ELOVL7, EMP2, ENC1, ENDOD1, ERGIC1, ERRFI1, ESCO2, FADS1, FADS2, FAM111B, FAM216A, FANCD2, FANCG, FANCI, FAXDC2, FBXO2, FBXO5, FECH, FEN1, FIGNL1, FKBP5, FLNB, FOS, FOXM1, FOXRED2, GAL, GALNT18, GALNT7, GDF15, GGT1, GINS1, GINS2, GINS3, GLYATL1, GLYATL2, GMNN, GNAI1, GNB4, GOLPH3L, GPD1L, GPR158, GPRC5C, GSN, H2AC17, HACD2, HAUS6, HAUS8, HBEGF, HES6, HILPDA, HJURP, HLA-B, HLA-C, HLA-DMB, HLA-E, HMGB2, HMGCS2, HMMR, HOMER2, HSD11B2, HSD17B11, HSPD1, ID1, ID2, ID3, IFI27L2, IFI35, IFI44, IFI6, IFIT1, IFIT2, IFIT3, IFITM2, IFITM3, IGF1R, IGFBP3, IKBKG, IL32, IMPA2, INCENP, IRF9, ISG15, ISG20, ITGA3, ITGB5, JAG1, JUNB, KCNAB2, KCNMA1, KCNN2, KIF20A, KIF22, KIF2C, KIF4A, KIFC1, KLF4, KLK3, KNSTRN, KRT18, KRT8, LCP1, LDHA, LGALS3BP, LGMN, LIN7B, LMNB1, LNX2, LPAR6, LPXN, LRRC45, LRRC58, LUZP2, MAD2L1, MAFB, MAK16, MAP3K5, MARS2, MCM10, MCM2, MCM3, MCM4, MCM5, MCM6, MCM7, MCM8, MDC1, MDK, MELK, METTL8, MFGE8, MFSD6, MGME1, MIEN1, MINDY1, MIPEP, MKI67, MLPH, MND1, MNS1, MPHOSPH9, MPV17L, MTHFD1, MVP, MYBL2, MYC, MYO19, MYO1B, MYO1E, NCAPD2, NCAPD3, NCAPG, NCAPG2, NDC1, NDC80, NDEL1, NDRG1, NECTIN1, NEK2, NEMP1, NEO1, NETO1, NICOL1, NKX3-1, NME7, NMU, NOLC1, NOSIP, NR1H2, NREP, NRP1, NUDT1, NUDT9, NUF2, NUP155, NUSAP1, OASL, OIP5, OPTN, ORC1, ORC6, OSR2, OST4, OXCT1, PAK1IP1, PBK, PBXIP1, PCDH1, PCLAF, PCNA, PCSK1N, PCTP, PDK1, PDSS1, PEX39, PFKFB3, PFKFB4, PFKP, PGC, PHF1, PI3, PILRB, PIMREG, PKMYT1, PLAAT3, PLAAT4, PLK1, PML, POC1A, POLA2, POLD4, POLR1E, PPIF, PPP2R5B, PRC1, PRICKLE4, PRIM1, PRR15L, PRSS23, PRSS27, PRUNE2, PSCA, PSMD13, PSRC1, PTTG1, PUS7, QSOX1, RAB4B, RACGAP1, RAD51AP1, RAD54L, RAP1B, RASSF3, RBM24, RBP5, RDH10, RDX, RECQL4, REG4, REXO2, RFC2, RFC3, RFC4, RFC5, RIGI, RIMS1, RIN2, RLN1, RMI2, RNASEH2A, RPS6KC1, RRAS, RRM1, RRM2, RSAD2, RTN4, S100A9, S100P, SAPCD2, SAT1, SCARB1, SCD, SDC4, SECTM1, SELENOM, SEMA3B, SERTAD1, SERTAD3, SFXN2, SH3BGRL3, SHC2, SHCBP1, SHROOM1, SIGIRR, SIPA1L2, SKP2, SLC20A2, SLC22A23, SLC29A1, SLC29A2, SLC30A4, SLC35F2, SLC37A1, SLC39A6, SLC43A1, SLC45A3, SLC4A7, SLC7A1, SLC7A11, SLC9A7, SLITRK6, SLPI, SMAD7, SMC2, SMIM29, SNRPN, SOD2, SORD, SPAG5, SPAG9, SPC24, SPDL1, SPIN4, SRPK1, SSBP2, ST6GALNAC1, ST7, STC2, STK3, STMN1, STOML1, SULT2B1, SYNE2, SYT4, TAGLN2, TAPBPL, TARP, TBC1D10A, TBXAS1, TCF19, TCOF1, TFEB, TFF1, TFRC, TK1, TLE1, TM2D2, TM4SF1, TMC4, TMEFF2, TMEM140, TMEM164, TMEM184C, TMEM219, TMEM238, TMEM243, TMEM97, TMPO, TMPRSS2, TMSB15A, TMT1A, TNFAIP8, TNFRSF21, TOP2A, TOPBP1, TOR1AIP2, TP53I3, TP53INP2, TPGS1, TPX2, TRAPPC14, TRIB3, TRIM25, TRIP13, TRPM8, TSPAN1, TTC21B, TTC23, TUB, TUBA1A, TUBA1B, TYMP, TYMS, UBALD2, UBE2C, UBE2E1, UBE2T, UHRF1, UHRF2, ULBP2, UTRN, VASN, VIM, VPS13A, VPS54, VRK1, WBP1L, WWP2, XRCC3, YBX3, YPEL3, ZC3HAV1, ZFAND2B, ZFP36L1, ZNF239, ZNF467, ZNF589, ZNFX1, ZWILCH, ZWINT, ZYX
